Source: Rummagene, which extracts columns of genes from supplementary tables. Genes are given as human symbols even where the study used another organism, and not in the table's order.

Genes (10): CACNA1A CACNA1B CACNA1C CACNA1D CACNA1E CACNA1F CACNA1G CACNA1H CACNA1I CACNA1S
Column: fnsyn-13-634760.nxml--α_1-Subunit_Gene
Caption: each encoded by a separate gene (Zamponi et al., 2015; Alexander et al., 2019) (**Table 1**)  Voltage-gated Ca2+ channels: classification and human genetic diseasesCav1.1Cav1.2Cav1.3Cav1.4Cav2.1 (P/Q-type)Cav2.2Cav2.3Cav3.1Cav3.2Cav3.3

Genes (8): CACNA1B CACNA1D CACNA1E CACNA1F CACNA1G CACNA1H CACNA1I CACNA1S
Column: fnsyn-13-634760.nxml--α_1-Subunit

Paper: PMC7966529
